Source: Rummagene, which extracts columns of genes from supplementary tables. Genes are given as human symbols even where the study used another organism, and not in the table's order.

Genes (17): CD44 FBXW7 GAPDH HDAC2 HMGA1 HSPD1 KIFC1 LRRC59 MSH2 POU5F1 RFC3 SSB SYNCRIP TCF3 TCF4 TCF7 TRIP13
Column: 13046_2021_1890_MOESM1_ESM.docx-1-Genes
Caption: diagnosed with pCCA at Qilu Hospital of Shandong University and underwent surgical resection from 20**1**  Additional file 1: Supplementary Figure 1. HMGA1 expression in cell lines. Supplementary Figure 2. HMGA1 promoted pCCA progression. Supplementary Figure 3. TRIP13 promoted pCCA migration, invasion and stemness. Supplementary Figure 4. TRIP13 was required in HMGA1-induced pCCA progression. Supplementary Figure 5. FBXW7 suppressed TRIP13-induced progression. Supplementary Figure 6. HMGA1 and TRIP13 expression was correlated with FBXW7 in xenografts. Supplementary Figure 7. FBXW7 induced c-Myc degradation by promoting its ubiquitination. Supplementary Figure 8. HMGA1-TRIP13 axis promotes stemness and EMT in a positive feedback pathway dependent on c-Myc. Supplementary Figure 9. HMGA1 regulated the expression of TCF family. Supplementary Table 1. The Expression of HMGA1 and TRIP13 in primary cohort and validated cohort. Supplementary Table 2. Primers for qRT-PCR. Supplementary Table 3. The information of sh/siRNA sequences. Supplementary Table 4. The promoter region sequences. Supplementary Table 5. Proteomic HMGA1-linked signature genes and up-regulated genes in exome and transcriptome sequencing profiles. Supplementary Table 6. The prognostic significance of HMGA1/TRIP13 and clinicopathological factors in pCCA. Supplementary Table 7. Correlation between TRIP13 and clinicopathological factors

Genes (21): ATAD2 BAZ1B COPS2 CSF1 DDX18 DLGAP5 GFPT1 GNAI3 ILF2 KIF11 KIFC1 LRRC59 NCAPG NSD2 PGRMC1 PRP4K RPRD1A RRM2 SMC2 TOP2A TRIP13
Column: 13046_2021_1890_MOESM1_ESM.docx-4-Proteomic_HMGA1-linked_signature_21

Genes (36): BMAL2 CDC45 CDH3 CEACAM5 CEMIP CENPM COL17A1 CYP2W1 DSP ECT2 ESRP1 FERMT1 FOXP3 FXYD3 GPRC5A GPRC5D HMGA1 HOXA13 HOXB6 HOXC8 IGSF9 KCNN4 LAMC2 MCM10 MMP11 NTSR1 PLEK2 PNPLA3 POLQ PRSS33 RASAL1 SALL4 SLC12A3 SLC4A11 SQLE TRIP13
Column: 13046_2021_1890_MOESM1_ESM.docx-4-RNA-seq_Total_up_180

Genes (36): ABHD17C ALDH3B2 ANXA3 APOC1 B4GALNT3 BCL2L14 CELSR3 CHIT1 COL10A1 DNAJC5B EMX1 KCNK1 KIF18A KRT17 MAP3K21 NECTIN4 NT5DC4 NUSAP1 OTX1 PARD6B PAX8 POF1B PRKCG RBPJL RHCG RHPN2 SCEL SDS STRA6 TFAP2A TMPRSS4 TNFSF18 TNS4 TRIM29 TRIM54 TSPAN1
Column: 13046_2021_1890_MOESM1_ESM.docx-4-RNA-seq_Total_up_180_1

Genes (35): AP1S3 ARL14 CCR8 CDX2 CIBAR2 COL22A1 COX6B2 CRYBG2 CSF2 CST2 DCSTAMP ESM1 EVPL FAM216B HOXB9 HTRA4 KLK6 KLK7 KRT15 KRT19 MAB21L4 MMP10 MMP3 MUC17 NIPAL1 PCSK9 RASSF6 SACK1B SDR16C5 SIM2 SLC7A11 SMCO2 TLCD1 TM4SF20 TMEM171
Column: 13046_2021_1890_MOESM1_ESM.docx-4-RNA-seq_Total_up_180_2

Genes (23): CAPN8 CEACAM18 CFAP73 CLDN4 CTSE GJB3 GPR19 HOXC4 HOXC6 HOXC9 IGFL2 IQANK1 KRT16 KRT6A LAMB3 LEMD1 MACC1 MUC16 NPSR1 ONECUT3 S100A2 SACK1H SERPINB5
Column: 13046_2021_1890_MOESM1_ESM.docx-4-RNA-seq_Total_up_180_3

Paper: PMC7923631
